Paper: PMC4424139
Gene lists read by software from the paper's tables and supplementary files (Rummagene). Names were converted to human gene symbols, whatever the organism studied; row order is not kept.

Column: v1.xml-Table_3-Gene
Genes (6): ABCB1 CCND1 CYP3A5 EGF EGFR ERBB2
